Paper: PMC5444478
Gene lists read by software from the paper's tables and supplementary files (Rummagene). Names were converted to human gene symbols, whatever the organism studied; row order is not kept.

Column: erw422_suppl_supplementary_table_S4.xlsx-Table_S4-Unnamed_1; erw422_suppl_supplementary_table_S4.xlsx-Table_S4-Unnamed_7; erw422_suppl_supplementary_table_S4.xlsx-S4-Unnamed_1; erw422_suppl_supplementary_table_S4.xlsx-S4-Unnamed_5
Caption: Click here for additional data file
Genes (5): KRT1, KRT3, KRT4, KRT5, KRT7
